Paper: PMC11023634 (part 1 of 3)
Gene lists read by software from the paper's tables and supplementary files (Rummagene). Names were converted to human gene symbols, whatever the organism studied; row order is not kept.

Column: pntd.0012085.s003.xlsx-Foglio1-GeneName_Li
Genes (1506): ABHD14B, ABHD17A, ABI3, ABL2, ABLIM3, ABTB1, ACADS, ACAP1, ACAT2, ACOT8, ACOX2, ACSF2, ACSS1, ACSS2, ACTG1, ACVR1C, ACY1, ADA, ADAP1, ADCY4, ADGRE1, ADGRE5, ADGRG1, ADGRG5, ADI1, ADISSP, ADM, ADORA2A, ADORA3, ADTRP, AFF4, AFTPH, AGGF1, AGRP, AGTRAP, AHCTF1, AHCY, AHI1, AIDA, AIF1, AK5, AK6, AKNA, AKR1A1, AKR1C1, AKR7A2, ALDH16A1, ALDH3B1, ALDH4A1, ALK, ALKBH7, AMIGO3, ANGEL1, ANK1, ANKRD11, ANKRD13D, ANKRD39, ANTKMT, ANXA1, ANXA2R, ANXA6, AOAH, AP1B1, AP2S1, AP4M1, AP5B1, APEH, APEX1, APOA4, APOL4, APOL6, APRT, ARF5, ARFGAP2, ARFGAP3, ARFGEF1, ARHGAP20, ARHGAP25, ARHGAP4, ARHGAP5, ARHGDIB, ARHGEF3, ARL5A, ARMH1, ASAP1, ASAP2, ASB13, ASGR2, ASH1L, ASIC1, ASL, ASPSCR1, ASRGL1, ATF3, ATG5, ATP13A3, ATP1B1, ATP2B1, ATP5F1B, ATP5MC2, ATP6V0D1, ATP8B4, ATXN7, AVPI1, AZI2, B3GNT5, BACH1, BATF2, BAZ1A, BBLN, BCAS3, BCAT2, BCKDHA, BCL2A1, BCS1L, BDH1, BEND6, BEX1, BIRC2, BIRC3, BIRC6, BLVRA, BLVRB, BLZF1, BMPR2, BNIP2, BNIP3L, BOD1L1, BORCS6, BPHL, BPI, BRCA2, BST2, BTBD2, BTBD6, BTD, BZW1, BZW2, C11orf21, C16orf95, C1QA, C2, C21orf91, C3AR1, C4orf33, C5AR2, C8G, CA11, CABLES1, CABP1, CACNA1C, CACNA2D3, CACNA2D4, CALB2, CALHM3, CAMSAP2, CAPG, CAPN11, CAPNS1, CARD19, CARMIL3, CASTOR1, CASTOR2, CATSPERE, CAVIN4, CBR4, CBX6, CCDC167, CCDC18, CCDC186, CCDC82, CCDC91, CCL20, CCL23, CCL3, CCL3L3, CCL4, CCL4L2, CCL7, CCNB1, CCNB2, CCND2, CCR1, CD14, CD180, CD22, CD226, CD244, CD274, CD300A, CD300LB, CD302, CD33, CD37, CD4, CD58, CD81, CDA, CDC14B, CDC20, CDC25B, CDC45, CDC50A, CDC73, CDCA4, CDCA8, CDCP1, CDK5RAP2, CDKN2A, CDKN2C, CDR2, CDT1, CEACAM21, CEBPA, CEP135, CEP170, CEP63, CEP85L, CERS4, CES3, CFAP58, CFD, CFP, CHCHD6, CHD1, CHD2, CHD9, CHIC2, CHID1, CHKA, CHM, CHMP4A, CHMP5, CHST10, CIDEB, CIRSR, CKLF, CLCF1, CLCN2, CLDND1, CLEC10A, CLEC11A, CLEC12A, CLIC4, CLOCK, CLTCL1, CLYBL, CMPK1, CMPK2, CMTM7, CMTR2, CNPY4, CNTNAP3B, COG3, COL5A3, COL6A3, COLQ, COMMD3, COMMD7, COPG2, COQ10B, COQ8A, COQ9, CORO1A, CORO1B, CORO2B, CORO7, CPEB4, CPNE2, CPNE6, CPVL, CR1, CREB5, CRTAP, CRYBB1, CRYBB3, CRYBG3, CRYL1, CSF1R, CSF2, CSF3, CSF3R, CSGALNACT2, CSK, CST7, CSTB, CTNNBIP1, CTSD, CTSH, CTSO, CTTN, CUEDC2, CUL5, CXCL2, CXCL3, CXCL5, CXCL6, CXCL8, CXCR5, CYBB, CYGB, CYP19A1, CYP27B1, CYP2S1, CYP46A1, CYP51A1, CYSLTR1, DAAM2, DAG1, DAGLB, DAPK2, DBP, DCTPP1, DCXR, DDB2, DDI2, DDX60, DDX60L, DEAF1, DECR2, DEF6, DEK, DENND3, DENND4C, DENND6B, DGCR6L, DGKD, DGKH, DHCR24, DHCR7, DHFR, DHRS1, DHRS3, DLL1, DLX1, DNAJA1, DNAJB14, DNAJB9, DNAJC2, DNAJC24, DNAJC25, DNAJC3, DNASE2, DNPH1, DNTTIP2, DOP1B, DPEP2, DPP7, DPYSL3, DST, DTX3L, DUSP1, DUSP16, DUSP5, DUSP6, DYRK4, EBF1, EBP, EBPL, ECI1, EDN1, EEF1B2, EEF1G, EGFL7, EGR1, EGR3, EHMT2, EIF2AK2, EIF2AK3, EIF2B2, EIF3F, EIF4E, EIF5, EIF5A2, ELL2, ELOB, EMSY, ENTHD1, ENTPD7, EPB41L1, EPC2, EPHB2, ERAP2, ERBIN, ERCC2, ERG, ERG28, ERI1, ERI3, ERO1A, ERRFI1, ERV3-1, ESYT1, ETFDH, ETV3, ETV5, EXOC4, EXOSC5, EXT1, F11R, F12, F13A1, F3, F5, FADS1, FADS2, FAF1, FAHD2A, FAHD2B, FAM114A1, FAM117A, FAM124A, FAM13A, FAM13B, FAM151B, FAM177A1, FAM216A, FAM222A, FAM91A1, FAR2, FARP1, FASN, FBL, FBXO10, FBXO30, FBXO32, FBXW9, FCAR, FCGBP, FCGR1A, FCGR3A, FCGRT, FCMR, FCRLA, FCSK, FDFT1, FDPS, FDXR, FECH, FEM1C, FES, FGL2, FICD, FIS1, FKBP14, FLOT1, FLT1, FMNL1, FMR1, FNIP2, FNTB, FOSL2, FOXC1, FOXRED1, FPR1, FRAT1, FRAT2, FRMPD2, FUCA1, FUOM, FXYD6, FZD7, GAA, GAL, GALE, GALM, GALNT14, GALNT4, GALT, GAMT, GAS7, GATB, GBE1, GBP5, GCC2, GCDH, GCHFR, GCLC, GCLM, GET3, GFPT1, GFUS, GGT1, GIMAP1-GIMAP5, GIMAP5, GIMAP6, GIPC1, GLB1L, GLIPR1, GLIPR2, GLS, GNG7, GNPDA1, GNRH1, GOLGA3, GOLGA4, GOLGA6L9, GOLGA7B, GOLGA8M, GOLGA8N, GOLGB1, GOLT1B, GPAT3, GPBP1, GPIHBP1, GPN3, GPR157, GPR180, GPR27, GPR4, GPX1, GRAMD1B, GRAMD4, GRB10, GRHL1, GRHPR, GRIK3, GRK2, GRK6, GSTK1, GSTZ1, GTF2F2, GUCY1A2, GUSB, GYPC, H2AC25, H2BC4, H2BC5, H4C8, HADH, HAGHL, HAUS6, HBEGF, HCK, HDDC3, HDHD5, HECTD1, HECW2, HELZ2, HERC5, HERC6, HES6, HHEX, HIGD2A, HIPK2, HIVEP1, HIVEP2, HK2, HLA-DMA, HLA-DRB1, HMGCL, HMGCR, HMGCS1, HMOX1, HNRNPLL, HOMER1, HOXA3, HOXA7, HOXC5, HS1BP3, HSD17B10, HSD17B14, HSP90AA1, HSP90B1, HSPA13, HSPA5, HSPA6, HSPH1, HTRA1, IBTK, ICA1, ICAM3, ID2, IDH2, IDUA, IER3IP1, IFI16, IFI30, IFI35, IFIH1, IFIT1, IFIT2, IFIT3, IFIT5, IFITM2, IFNGR2, IFRD1, IFRD2, IFT25, IFT52, IGF2BP2, IGFBP4, IGFLR1, IL10RA, IL10RB, IL12RB1, IL16, IL18, IL18R1, IL1A, IL1B, IL1RN, IL22RA2, IL32, IL36RN, IL6, IL7R, IMPA1, IMPDH2, INCA1, INHBA, INKA1, INO80D, INTS6, IPCEF1, IPMK, IRAG1, IRAG2, IRF7, ISCA2, ISG15, ISG20, ITGA1, ITGA3, ITGA4, ITGAD, ITGAL, ITGB3, ITGBL1, ITK, ITPR3, JADE2, JMJD1C, JUN, JUNB, KBTBD11, KCNJ1, KCNQ1, KCTD9, KDM7A, KIAA0408, KIAA0513, KIF22, KIF2C, KIF3C, KIF4A, KIF5B, KIFC3, KIR2DL4, KLF10, KLF7, KLHDC3, KLHL29, KLHL30, KLHL4, KMO, KMT5C, KNOP1, KREMEN2, KRR1, KRT1, KRT36, KTN1, KYNU, L3MBTL1, LACTB2, LAIR1, LAMP5, LAMTOR4, LAP3, LARP1B, LAT2, LATS1, LCOR, LDLR, LFNG, LGALS1, LGALS12, LGALS8, LIF, LIG4, LILRA5, LILRB2, LILRB5, LIMK2, LIMS4, LIN7C, LINC02798, LMAN1, LMBR1L, LMNB1, LMO1, LMO2, LMO4, LMTK2, LNPEP, LNPK, LOC102724023, LOC112267855, LOXL3, LPCAT4, LRIF1, LRMDA, LRP1, LRP3, LRRC25, LRRC32, LRRC8A, LRRFIP1, LRSAM1, LSS, LTA4H, LTB4R, LTB4R2, LY86, LYL1, MACROD1, MAGED1, MAN1B1, MAP3K2, MAP3K8, MAP4K5, MAP7, MAPK12, MAPK6, MAPKAPK3, MARCO, MAZ, MCM2, MCM7, MCTP2, MDGA1, MDP1, MECR, MED13, MEF2C, MELTF, MFN1, MFNG, MGAM2, MGST1, MIA3, MICAL1, MICAL2, MICOS13, MICU2, MID1IP1, MIER3, MIF4GD, MINAR1, MKI67, MKLN1, MLPH, MLXIPL, MMAB, MMP10, MMP12, MMP13, MMP15, MMP19, MMP2, MMP24-AS1-EDEM2, MMP25, MMP3, MMP9, MOB1B, MOB4, MORC3, MOSPD3, MPG, MPND, MPST, MRPL24, MRPL34, MRPL54, MRPS18A, MRPS26, MS4A4A, MS4A6A, MSANTD3, MSANTD3-TMEFF1, MSMO1, MSRB1, MSRB2, MSRB3, MSX1, MT1E, MT1F, MT1G, MT1X, MT2A, MTHFD2L, MTLN, MTSS1, MTURN, MUC17, MUCL1, MVB12A, MVD, MVK, MX2, MXD4, MYB, MYC, MYH14, MYL5, MYO10, MYO7A, MZT2A, MZT2B, N4BP1, N4BP2, NAA38, NAA50, NAAA, NABP1, NADK, NAGA, NAGLU, NAIP, NAMPT, NAPG, NAPRT, NAXE, NBPF9, NCF4, NCOA7, NCR1, NDFIP2, NDUFA13, NDUFA2, NDUFA3, NDUFB9, NDUFS7, NDUFV1, NECAP2, NEDD4L, NFAM1, NFAT5, NFE2, NFE2L2, NHERF1, NHP2, NHSL3, NIPAL3, NIPSNAP1, NISCH, NLK, NME1, NMI, NMNAT3, NMRAL1, NOXA1, NPDC1, NPIPA2, NPM3, NPTXR, NQO1, NR1D1, NR4A3, NRBF2, NRROS, NRXN3, NSDHL, NSRP1, NT5C3B, NT5DC2, NT5E, NT5M, NTPCR, NUCB2, NUDCD3, NUDT14, NUDT16, NUDT16L1, NUMB, NUS1, NXN, NXT1, OARD1, OAS1, OAS2, OAS3, OASL, OCA2, ODF2L, OLFML2B, OLFML3, OLIG1, OPLAH, OPRL1, ORAI3, OSGEP, OSM, OTOA, OTUD7B, P2RX4, P2RY6, PAFAH1B3, PALD1, PALM2AKAP2, PAM, PAQR4, PAQR8, PARP12, PARP14, PARP8, PARP9, PAX8, PBRM1, PC, PCBD1, PCCA, PCF11, PCYOX1L, PCYT2, PDE4DIP, PDE6G, PDLIM2, PDPN, PDZD11, PEAR1, PEBP4, PECAM1, PELI3, PEX6, PFAS, PGA3, PGA4, PGA5, PGAP3, PGGHG, PGLS, PGM3, PGPEP1, PHACTR1, PHACTR2, PHB2, PHF11, PHF20L1, PHLDA1, PIGA, PIGS, PIGZ, PIK3C2B, PIK3CD, PIK3IP1, PIKFYVE, PITPNM3, PLA2G15, PLD3, PLEKHA4, PLIN2, PLPPR3, PLSCR1, PLXNB2, PLXNC1, PMAIP1, PMF1-BGLAP, PNPLA8, PNPT1, PNRC2, PODXL2, POLD2, POLR1E, POLR1H, POLR2J2, PPBP, PPCDC, PPFIBP2, PPID, PPIL3, PPM1L, PPOX, PPP1R15B, PPP1R35, PPP4R2, PPP4R3A, PPT2, PRADC1, PRAM1, PRC1, PRCP, PRG2, PRG3, PRKAG2, PRMT1, PRP4K, PRPF40B, PRR11, PRR5, PRR7, PSEN2, PSMA3, PSMB10, PSRC1, PTGIR, PTGS2, PTMS, PTP4A3, PTPA, PTPN12, PTPN18, PTPRE, PTRHD1, PYGL, PYROXD2, QARS1, QTGAL, R3HCC1L, RAB11FIP2, RAB18, RAB20, RAB32, RAB33A, RAB37, RAB3IL1, RAB44, RAB8B, RABGEF1, RACGAP1, RAD50, RANBP2, RAP1GAP, RAP1GAP2, RAPGEF2, RAPGEF4, RAPH1, RASAL2, RASGEF1C, RASGRP4, RASSF4, RBAK, RBBP6, RBM38, RBM43, RCAN1, RCSD1, RDH8, RECQL, REEP6, RENBP, RFLNB, RFX8, RGCC, RGPD8, RGS1, RGS16, RHOBTB2, RICTOR, RIF1, RIGI, RIN3, RIOK2, RIT1, RLF, RMI2, RNASE1, RNF125, RNF130, RNF166, RNF168, RNF187, RNF6, RO60, ROGDI, RORC, ROS1, RPAP3, RPL12, RPL13, RPL13A, RPL15, RPL18, RPL18A, RPL27, RPL29, RPL3, RPL32, RPL35, RPL35A, RPL36, RPL37, RPL37A, RPL39, RPL4, RPL41, RPL7A, RPL8, RPL9, RPLP0, RPP25L, RPS10, RPS10-NUDT3, RPS11, RPS13, RPS14, RPS15, RPS16, RPS18, RPS19, RPS2, RPS21, RPS23, RPS29, RPS3, RPS3A, RPS4X, RPS5, RPS6, RPS6KB2, RPS9, RPSA, RPSA2, RRBP1, RRM2, RSAD2, RTN4R, RUNX1, RUVBL2, RYBP, S100A9, S100B, S100P, S1PR3, SACS, SAFB2, SAMD8, SAMD9, SAMD9L, SAMHD1, SASH3, SAT1, SCAMP5, SCAND1, SCD, SCFD1, SCG5, SCLY, SCNM1, SCPEP1, SCRN2, SDC3, SDHAF4, SEC24A, SEC61G, SEC62, SEC63, SECISBP2L, SEL1L, SEL1L3, SELPLG, SEMA3B, SEMA3C, SEPTIN10, SEPTIN7, SERPINB2, SERTAD2, SETD2, SETD4, SGMS2, SGSM1, SH2B2, SH3BP5, SHB, SHC3, SHFL, SHISA4, SIGIRR, SIGLEC10, SIGLEC11, SIGLEC16, SIGMAR1, SIPA1L1, SIPA1L2, SIRPB2, SIRT2, SKIL, SLA, SLAIN2, SLAMF1, SLC12A8, SLC12A9, SLC13A3, SLC16A6, SLC19A1, SLC22A16, SLC25A1, SLC25A12, SLC25A15, SLC25A19, SLC25A23, SLC25A3, SLC25A48, SLC25A6, SLC26A11, SLC27A1, SLC27A5, SLC33A2, SLC38A12, SLC38A2, SLC39A14, SLC41A2, SLC43A2, SLC5A3, SLC60A2, SLC67A1, SLC6A16, SLC7A11, SLC7A7, SLFN5, SLTM, SLX1A, SLX9, SMAD7, SMARCD3, SMG1, SMIM15, SMIM29, SMPD1, SMTN, SNAPC1, SNRNP25, SNRPN, SNTB2, SNX11, SNX17, SOCS3, SORCS2, SORT1, SOS1, SOWAHC, SOWAHD, SOX12, SP100, SP110, SP3, SPAG9, SPATA12, SPATA13, SPATA31C2, SPCS3, SPECC1, SPEN, SPRY1, SPRY4, SREBF1, SREBF2, SRP19, SRXN1, SS18, SSBP4, ST6GAL1, ST8SIA4, STAB1, STAG1, STAT1, STAT5A, STAT5B, STK17A, STMN1, STN1, STX10, STXBP5, SUCO, SUFU, SULT1A1, SUMF2, SUOX, SV2B, SYNJ1, SYNPO, SYTL3, TAB1, TAB3, TANK, TAP1, TARBP2, TASOR2, TBC1D10A, TBC1D14, TBC1D9, TBCB, TBK1, TBL2, TBX21, TCAF2, TCEA2, TCF4, TDP2, TDRD7, TENT4B, TENT5A, TESC, TFAP4, TFDP2, TFEC, TGIF2, THAP1, THAP5, THBD, THBS3, THOC5, TIE1, TIGD6, TIMM17B, TIMM8B, TIMP2, TIPARP, TIPE2, TK1, TKT, TKTL1, TLE5, TLE6, TLK1, TLR2, TM4SF1, TMCO6, TMED5, TMED7, TMED7-TICAM2, TMEM102, TMEM120A, TMEM121B, TMEM123, TMEM129, TMEM134, TMEM140, TMEM141, TMEM147, TMEM205, TMEM217, TMEM256, TMEM263, TMEM42, TMEM45A, TMEM86A, TMEM97, TMF1, TMIGD3, TMPPE, TMPRSS9, TMSB4X, TMT1A, TMT1B, TMX1, TNFAIP6, TNFSF10, TNFSF13, TNFSF13B, TNFSF14, TNFSF15, TNIK, TNPO1, TOP2A, TOR3A, TP53I11, TPCN1, TPGS1, TPGS2, TPX2, TRAF1, TRAF3IP2, TRAF3IP3, TRAF7, TRAM1, TRANK1, TRAP1, TRAPPC6A, TREM2, TREML1, TRIB2, TRIM14, TRIM16, TRIM22, TRIM25, TRIM34, TRIM38, TRIM5, TRIM52, TRIM54, TRIM56, TRIM9, TRIP11, TRMT6, TRPM2, TRPV2, TSC22D2, TSKU, TSPAN15, TSPAN33, TST, TTC5, TUBA1A, TUBA1B, TUBB2A, TULP4, TVP23B, TWF1, TXN, TXNRD1, TXNRD2, TYMS, TYROBP, UBA5, UBAC2, UBL7, UBLCP1, UEVLD, UFM1, UGDH, UGGT2, ULK3, ULK4, UPB1, UPF2, UPF3B, UQCC3, UQCC5, UROC1, USF2, USO1, USP12, USP13, USP15, USP16, USP18, USP30, USP34, USP38, USP4, USP5, UST, VAMP8, VARS1, VAT1, VAV1, VCAN, VILL, VPS25, VPS26B, VPS28, VPS37D, VPS51, VPS54, VRK2, VSIG4, VSIR, VWA5A, VWA8, VWF, WBP4, WDHD1, WDR25, WDR76, WDR91, WIPF3, WWTR1, XAF1, XIAP, XIRP1, XK, XRCC4, YME1L1, YOD1, ZBED11, ZBED5, ZBTB1, ZBTB21, ZBTB38, ZBTB43, ZC3HAV1, ZCCHC10, ZCCHC14, ZCCHC2, ZDBF2, ZFAND2A, ZFP69B, ZFX, ZMPSTE24, ZMYND15, ZNF117, ZNF143, ZNF148, ZNF292, ZNF362, ZNF366, ZNF398, ZNF407, ZNF430, ZNF524, ZNF577, ZNF593, ZNF611, ZNF618, ZNF654, ZNF721, ZNF770, ZNF782, ZNF786, ZNF800, ZNF804A, ZNF81, ZNFX1, ZRANB2

Column: pntd.0012085.s003.xlsx-Foglio1-GeneName_Lm
Genes (874): ABCA3, ABCA7, ABCC5, ABCF2, ABCF2-H2BK1, ABHD17A, ABRAXAS1, ACAT2, ACLY, ACO2, ACOT8, ACSF3, ACSS2, ACTR1A, ADA, ADAP1, ADGRE1, ADGRE3, ADI1, ADM, ADORA3, ADRB2, AEN, AGRN, AGRP, AGTRAP, AHCY, AIDA, AK4, AKR1A1, ALAS1, ALCAM, ALDH16A1, ALDH4A1, ALK, AMDHD2, ANK1, ANKRD13D, ANKRD39, ANTKMT, ANXA6, AP1B1, AP2S1, APEH, APOA4, APOL6, APRT, AREL1, ARFGEF3, ARHGAP4, ARK2C, ARMC9, ASAP1, ASGR2, ASIC1, ASRGL1, ATAD3A, ATF2, ATF3, ATG7, ATP5F1B, ATP5MF, ATP6V0B, ATP6V0C, ATP6V0D1, ATP6V0D2, ATP8A1, ATPAF2, AZI2, BABAM1, BACH1, BAIAP2, BATF2, BBLN, BBX, BCAT2, BCL2A1, BCL2L1, BDH1, BIRC2, BLVRB, BLZF1, BMPR2, BNIP3, BNIP3L, BOP1, BST2, BTG1, BTG2, BYSL, BZW1, C1GALT1, C1orf21, C21orf91, C2CD2L, C3AR1, C4orf33, C5AR1, C5AR2, C8G, CA11, CADM1, CALB2, CALHM6, CAPG, CAPN11, CAPNS1, CARMIL3, CASP1, CASTOR2, CBX6, CCDC124, CCDC18, CCDC186, CCDC22, CCL1, CCL20, CCNB1, CCNB2, CCND3, CCNQ, CCT3, CCT7, CD14, CD163, CD180, CD22, CD226, CD244, CD300LB, CD86, CDC20, CDC25B, CDC34, CDC42EP2, CDCA4, CDK5RAP2, CDKN2A, CEACAM1, CEBPG, CEP131, CEP170, CEP85L, CERK, CERS4, CFL1, CHCHD6, CHMP5, CHRM5, CHST13, CHST2, CHURC1, CIAPIN1, CIDEB, CISD3, CITED4, CLCN7, CLEC10A, CLEC17A, CLIC4, CLIP2, CLPB, CLTB, CMPK2, CMTR2, COL5A3, COL6A3, COLEC12, COMMD5, COMMD7, COQ8A, CORO1A, CORO1B, CORO7, COTL1, CRYBB1, CRYBG3, CRYL1, CSK, CTPS1, CTSD, CTSH, CTSS, CTTN, CUEDC2, CXCL10, CXCL8, CXCR5, CYB561A3, CYB5R1, CYP2R1, CYP2S1, CYP46A1, CYP4F12, CYP51A1, DAAM2, DAP3, DAPP1, DBP, DCAF15, DCLRE1C, DCTN2, DDIT3, DDX39A, DDX60, DDX60L, DEF8, DEK, DENND11, DENND3, DGCR6L, DHCR24, DHCR7, DHRS1, DHX58, DLL1, DLST, DNAH8, DNAJB9, DNPH1, DOCK9, DPP3, DTX3L, DUS1L, DUSP2, EBF1, EBP, EGFL7, EGR3, EHMT2, EIF2AK2, EIF2AK3, EIF2B2, EIF3K, EIF5A, EIF6, EIPR1, ELOB, ELP6, ENPP2, ENTHD1, EPB41L1, EPB41L3, EPC2, EPHB2, ERG28, ERO1A, ERO1B, ERV3-1, ETFDH, ETV5, EVI5L, EXOSC9, F13A1, F5, FADS1, FADS2, FAF1, FAM124A, FAM13A, FAM222A, FANCF, FASN, FBXO15, FCGBP, FCGR1A, FCGR3A, FCMR, FCRLA, FCRLB, FDFT1, FDPS, FEM1C, FGD2, FGL2, FIS1, FKBP14, FKBP4, FLT1, FLYWCH2, FMNL1, FMR1, FOSL2, FPGT, FRAT1, GAB2, GAS7, GBE1, GBP5, GCA, GCC2, GET3, GFUS, GGA1, GGT1, GGT5, GIMAP2, GIPC1, GMPR, GNB1L, GNB4, GNRH1, GORAB, GOT2, GPR160, GPR162, GPR180, GPR84, GPS1, GPSM2, GRHPR, GRK6, GRPEL2, GSG1, GSS, GYPC, H2BC5, H4C15, HACL1, HAGHL, HECW2, HELZ2, HERC5, HERC6, HES6, HGSNAT, HINT1, HIPK2, HK2, HMGB3, HMGCR, HMGCS1, HMMR, HMOX1, HPSE, HRAS, HS3ST2, HSD17B10, HSP90B1, HSPA13, HSPA5, HSPA6, HSPB1, HYAL2, IBTK, ICMT, ICOSLG, ID1, IER3IP1, IFI16, IFI35, IFI44, IFI44L, IFI6, IFIH1, IFIT1, IFIT2, IFIT3, IFIT5, IFITM1, IFRD1, IFRD2, IFT25, IFT74, IFT81, IGSF10, IL10RA, IL18R1, IL1RN, IL22RA2, IL32, INHBA, INKA1, INTS6, IP6K1, IPCEF1, IPO13, IQCN, IRF7, ISG15, ITGA3, ITGAD, ITGAE, ITGB7, ITPR3, JUN, JUNB, KAZN, KCNA3, KDELR3, KIAA0513, KIAA1671, KIAA1958, KIF3C, KIF4A, KIR2DL4, KLC2, KLF10, KLF16, KLHL18, KLK10, KMO, KPNA2, KRT36, L3MBTL2, LAMP1, LAMTOR1, LAP3, LDLR, LGALS12, LGALS3BP, LGALS8, LILRA5, LILRB4, LILRB5, LMAN1, LMNA, LNPEP, LOXL3, LRIF1, LRMDA, LRP3, LRRC25, LSM4, LSS, LTB4R2, LTBP1, LTN1, LY6E, LYL1, LYPLA2, MAEA, MAGED1, MAP2K2, MAP2K3, MAP3K2, MAP3K8, MAP7D1, MAPKAPK3, MARCO, MARS1, MBNL2, MCAT, MCM6, MCRS1, MDGA1, MED16, MFSD2A, MGAT4B, MIA3, MICAL1, MID1IP1, MIEN1, MIPEP, MIS18BP1, MMAB, MON1A, MORC3, MPP1, MREG, MRPL24, MRPL34, MRPL4, MRPS11, MRPS18A, MSANTD3-TMEFF1, MSMO1, MSN, MSRA, MSRB1, MT1E, MT1F, MT1G, MT1X, MTHFR, MTMR11, MTOR, MVB12A, MVD, MVK, MX2, MXD4, MYC, MYO10, N4BP1, NAA10, NAPRT, NAXE, NCALD, NCOA7, NCR1, NCR3LG1, NDUFA3, NDUFAF2, NDUFB9, NDUFS6, NDUFS7, NDUFS8, NECAP2, NEDD4L, NEU3, NFIL3, NFKB2, NKD1, NLRC4, NLRC5, NME1, NME7, NMI, NMNAT3, NPC1, NPDC1, NPLOC4, NPM3, NR4A3, NRROS, NRXN3, NSDHL, NSFL1C, NSRP1, NSUN5, NT5DC2, NT5E, NUCB2, NUP210, NUS1, OARD1, OAS1, OAS2, OAS3, OASL, ODF2L, ODR4, OGDH, OLFML2B, OLIG1, OLR1, OSGEP, OSM, OSTC, OTOA, OTUD7B, P2RX4, P2RY2, P2RY8, P3H3, P4HA1, PA2G4, PACC1, PAM, PARP10, PARP12, PARP14, PARP4, PARP9, PAX5, PCCA, PCCB, PCYT2, PDE4B, PDS5B, PEAR1, PEPD, PGA3, PGA4, PGA5, PGM3, PHACTR2, PHETA1, PHF11, PHLDA1, PI4K2A, PIK3C2B, PIK3CD, PIK3IP1, PIKFYVE, PIN1, PITPNA, PITPNM3, PLEKHA4, PLEKHO2, PLIN2, PLIN4, PLSCR1, PLXNB2, PNKD, PNPT1, POLD2, POLK, PPAT, PPIL3, PPM1K, PPP4R2, PPP5C, PQBP1, PRADC1, PRDX1, PRG2, PRKCE, PRMT5, PRORP, PRXL2A, PRXL2B, PSEN2, PSKH1, PSMA7, PSMB3, PSMB5, PSMB6, PSMB7, PSMB9, PSMC3, PSMC4, PSMD13, PSMD2, PSMD3, PSME2, PTGES2, PTP4A3, PTPN12, PTRHD1, PUF60, PYGL, PYROXD2, RAB3C, RAB3IL1, RAB5C, RAB7B, RAB8B, RAPGEF4, RBAK, RBBP6, RBM38, RBM43, RDH8, RENBP, RHBDD2, RHOBTB2, RHOC, RHOG, RIGI, RLF, RNASE1, RNF115, RNF168, RNFT1, RORB, RRP12, RSAD1, RSAD2, RUNX1, RUVBL2, S1PR3, SAMD9, SAMD9L, SAMHD1, SAT1, SCAMP4, SCLY, SDC3, SDS, SDSL, SEL1L, SELENOO, SEMA7A, SENP3, SEPTIN10, SFXN2, SGIP1, SH3PXD2B, SHC3, SHFL, SHOX2, SIGLEC1, SIGLEC10, SIGLEC15, SIPA1L1, SIRPA, SIRT2, SKIL, SLAMF1, SLC25A11, SLC25A3, SLC25A39, SLC25A44, SLC25A5, SLC26A11, SLC27A4, SLC31A2, SLC33A2, SLC35F6, SLC38A12, SLC38A2, SLC39A10, SLC39A3, SLC43A2, SLC66A1, SLC67A1, SLC7A8, SLFN5, SLX9, SMPD1, SNRNP25, SNX12, SNX8, SOWAHC, SP100, SP110, SP140L, SPATS2L, SPCS3, SPNS1, SPSB1, SRBD1, SREBF1, SREBF2, ST6GAL1, STAB1, STAT1, STAT2, STON1, STX17, STYX, SUFU, TALDO1, TANGO2, TAP1, TAP2, TBC1D14, TBC1D9, TBL3, TCAF1, TCAF2, TCEA2, TCN2, TDRD7, TENT5A, TESC, TFEC, TIE1, TIMM50, TKT, TKTL1, TMED5, TMED7-TICAM2, TMEM123, TMEM140, TMEM147, TMEM183A, TMEM250, TMEM260, TMEM263, TMEM45A, TMEM86A, TMEM97, TMT1A, TMTC2, TMX1, TNFRSF21, TNFSF10, TNFSF13, TNFSF13B, TNFSF14, TOR1B, TP53I11, TPRG1L, TPRN, TPX2, TRAF7, TRANK1, TRAP1, TRAPPC6A, TRAPPC9, TRIM14, TRIM22, TRIM25, TRIM34, TRIM38, TRIM5, TRIM54, TRIM56, TRIM69, TRPM2, TRPV2, TSC2, TSPAN10, TSPAN18, TSPAN33, TSSC4, TST, TUBA1A, TUBA1B, TUBA1C, TUBB, TUBB2A, TUBB4B, TUBG1, TUFM, TVP23B, TXNIP, TYRO3, TYW2, UBA7, UBALD2, UBB, UBE2L6, UBE2M, UBL7, UBTD1, UBXN1, UFD1, UFM1, UGDH, UGP2, ULK3, UNC13B, UNC45A, UQCC5, UQCRC1, USF2, USO1, USP18, USP5, UTP23, VAC14, VARS1, VASP, VAT1, VCAN, VCP, VPS18, VPS4A, WASHC3, WASHC4, WDHD1, WDR91, WIPF3, WWP2, XAF1, XRCC4, XRN1, YEATS2, ZBTB1, ZBTB21, ZCCHC2, ZDHHC18, ZEB2, ZFAND2A, ZFP69B, ZMYND19, ZNF107, ZNF117, ZNF124, ZNF136, ZNF217, ZNF219, ZNF226, ZNF292, ZNF302, ZNF366, ZNF395, ZNF430, ZNF507, ZNF518B, ZNF577, ZNF585B, ZNF611, ZNF616, ZNF654, ZNF761, ZNF816, ZNF845, ZWINT, ZYX

Column: pntd.0012085.s003.xlsx-Foglio1-GeneName_Lt
Genes (1367): ABCA13, ABCA3, ABCA7, ABCC5, ABCF2, ABHD17A, ABITRAM, ABRAXAS1, ACADSB, ACAT2, ACBD5, ACLY, ACO2, ACSS2, ACTR1A, ACTR6, ACVR1C, ADA, ADAP1, ADD3, ADGRE1, ADGRE3, ADGRE5, ADI1, ADM, ADRB2, ADSL, AEN, AGGF1, AGL, AGTRAP, AHCY, AIDA, AIMP1, AIMP2, AK4, AKR1A1, ALAS1, ALCAM, ALDH16A1, ALDH4A1, ALK, AMDHD2, ANAPC7, ANGPTL4, ANKRD11, ANKRD13D, ANKRD23, ANKRD39, ANTKMT, ANXA11, ANXA6, ANXA7, AP1B1, AP1S1, AP2M1, AP2S1, APEH, APOA4, APOE, APOL6, APPL1, APRT, ARFGEF3, ARHGAP31, ARHGAP4, ARHGDIA, ARK2C, ARL5A, ARL5B, ARLN, ARMC6, ARMC9, ASF1B, ASIC1, ASPNAT, ASPSCR1, ASRGL1, ATAD2, ATAD3A, ATF2, ATG7, ATM, ATP5F1B, ATP5F1D, ATP5MF, ATP5MG, ATP6V0B, ATP6V0C, ATP6V0D1, ATP6V0D2, ATPAF2, AZI2, B3GNT8, BABAM1, BACH1, BAIAP2, BANF1, BATF2, BAX, BAZ1A, BBLN, BBS7, BCAS2, BCAT2, BCL2, BCL2L1, BCL3, BCR, BCS1L, BDH1, BET1, BEX1, BIRC2, BLVRB, BLZF1, BMPR2, BNIP3L, BOD1L1, BOLA2, BOP1, BORCS7, BRCA2, BRMS1, BRWD3, BSCL2, BST2, BTG1, BTG2, BYSL, BZW1, BZW2, C18orf32, C1GALT1, C1orf21, C21orf91, C2CD2L, C3AR1, C4orf33, C5AR1, C5AR2, CA11, CADM1, CALB2, CALHM6, CAPG, CAPN11, CAPN3, CAPNS1, CARM1, CARMIL3, CASP1, CASTOR2, CBX6, CCDC124, CCDC14, CCDC18, CCDC186, CCDC22, CCDC30, CCDC91, CCL1, CCL13, CCL2, CCL20, CCL3, CCL4, CCL5, CCNB1, CCNB2, CCND2, CCND3, CCNQ, CCT3, CCT7, CD14, CD163, CD164, CD180, CD209, CD22, CD226, CD244, CD300LB, CD4, CD84, CD86, CDC34, CDC42EP2, CDC50A, CDC73, CDCA8, CDH15, CDK17, CDK3, CDK5RAP2, CDKL5, CDKN2A, CEACAM1, CEBPG, CEBPZ, CEP170, CEP44, CEP57, CEP85L, CERS4, CFAP298-TCP10L, CFAP44, CFAP58, CFL1, CGGBP1, CHCHD6, CHD2, CHM, CHMP5, CHN1, CHRM5, CHST13, CHST2, CHURC1, CIAPIN1, CIDEB, CIRSR, CISH, CITED4, CLCN7, CLEC10A, CLEC17A, CLIC4, CLIP2, CLTB, CMPK2, CMTR2, CNIH3, COL5A3, COL6A3, COLEC12, COLQ, COMMD3, COMMD7, COQ8A, CORO1A, CORO1B, CORO7, COTL1, COX19, CRYBB1, CRYBG3, CRYL1, CS, CSK, CSRP1, CTDSPL, CTDSPL2, CTSB, CTSC, CTSD, CTSH, CTTN, CTU2, CUBN, CUEDC2, CUL5, CXCL8, CXCR5, CYB561A3, CYB5R1, CYB5R4, CYP1A1, CYP2R1, CYP2S1, CYP46A1, CYP4F12, CYP4F3, CYP51A1, DAAM2, DACT3, DAP3, DAPP1, DBT, DCAF15, DCLRE1C, DCTN2, DDB1, DDI2, DDIT3, DDO, DDX28, DDX39A, DDX56, DDX60, DDX60L, DEAF1, DEK, DENND11, DENND1B, DENND3, DENND4C, DEPTOR, DERL3, DGCR6L, DHCR24, DHCR7, DHRS1, DHX30, DHX58, DIPK2A, DIS3, DLL1, DLST, DNAI4, DNAJB14, DNAJB9, DNAJC17, DNAJC24, DNAJC3, DNMT1, DNPH1, DOCK9, DPEP1, DPP3, DTNB, DTX3L, DUS1L, DUSP2, DZIP3, EAF2, EBAG9, EBF1, EBP, EEFSEC, EFTUD2, EGFL7, EGLN1, EGR3, EHBP1, EHMT2, EIF2AK2, EIF2B2, EIF2B3, EIF3D, EIF3K, EIF4A1, EIF5A, EIF6, EIPR1, ELOB, EMC2, EMILIN2, ENPP2, ENTHD1, EPB41L1, EPB41L3, EPC2, EPHB2, ERCC5, ERCC6L2, ERG28, ERGIC2, ERI1, ERLEC1, ERO1A, ERO1B, ERV3-1, ESRRB, ETFDH, ETV5, EVI2A, EVI2B, EVI5L, EXOC3L2, EXOSC9, EXT2, EZR, F5, FADS1, FADS2, FAF1, FAHD2B, FAM117A, FAM135B, FAM13A, FAM13B, FAM151B, FAM194C, FAM222A, FAM234A, FAM76B, FASN, FBXL18, FBXO10, FBXW9, FCER1G, FCGBP, FCGR1A, FCGR3A, FCMR, FCRLA, FCRLB, FCSK, FDFT1, FDPS, FEM1C, FERMT3, FGD2, FGL2, FIS1, FKBP14, FKBP4, FLOT2, FLT1, FMNL1, FMR1, FOSL2, FPGT, FRAT1, G2E3, GAB2, GABPA, GALE, GAMT, GART, GAS7, GATD3, GBE1, GBP5, GCA, GCC2, GET3, GFUS, GGA1, GGT1, GGT5, GIMAP2, GINS4, GIPC1, GLB1, GLIPR1, GNB1L, GNB4, GNPDA1, GNPDA2, GOLGB1, GOLT1B, GORAB, GOT2, GPHRA, GPR155, GPR160, GPR162, GPR180, GPRIN3, GPS1, GPSM2, GRAMD1B, GRAMD4, GRHPR, GRK3, GRK6, GSDME, GSG1, GSR, GSS, GSTZ1, GTF2H2, GTPBP10, GYG1, GYPC, H2BC4, H2BC5, H4C15, H4C8, HACD4, HADH, HAGH, HAGHL, HAVCR2, HDAC7, HDDC3, HDGF, HELQ, HELZ2, HERC5, HERC6, HES6, HESX1, HGSNAT, HINT1, HIPK2, HK2, HLA-DOB, HMGB3, HMGCR, HMGCS1, HMGN5, HMOX1, HNMT, HOMER3, HOOK1, HPS6, HPSE, HRH2, HS3ST2, HSD17B10, HSDL2, HSP90B1, HSPA13, HSPA5, HSPA6, HSPB1, HYAL2, IBTK, ICMT, ICOSLG, ID1, IER3IP1, IFI16, IFI30, IFI35, IFI44, IFI6, IFIH1, IFIT1, IFIT2, IFIT3, IFIT5, IFITM3, IFRD1, IFRD2, IFT25, IFT74, IFT80, IGSF10, IKBIP, IKZF5, IL10RA, IL1RAP, IL1RN, IL22RA2, IL27RA, IL32, ILK, ILKAP, IMPA1, INHBA, INKA1, INSM1, INTS6, IP6K1, IPCEF1, IPMK, IPO13, IPO4, IRAG2, IRF7, ISG15, ITGA3, ITGA9, ITGAD, ITGAE, ITPR3, JDP2, JMJD8, JUN, JUNB, KANK1, KAT6B, KAZN, KCNA3, KCNK6, KCNMB3, KDELR3, KDM3A, KIAA0513, KIAA1671, KIAA1958, KIF3C, KIF5C, KIFC3, KIR2DL4, KL, KLC2, KLF16, KLF9, KLHL18, KLHL28, KLHL29, KLHL4, KMO, KNTC1, KPNA2, KRIT1, KRR1, KRT36, KSR1, L3MBTL2, LAMP1, LAP3, LARP7, LDB3, LDLR, LEPR, LETM1, LFNG, LGALS1, LGALS12, LGALS8, LGI2, LILRA5, LILRB4, LILRB5, LIMS4, LMAN1, LMNA, LMTK1, LNPEP, LOXL3, LRFN3, LRIF1, LRP3, LRRC14, LRRC25, LRWD1, LSM10, LSM4, LSS, LTB4R2, LTBP1, LTN1, LYL1, LYPLA2, LYRM2, LYSMD1, LYSMD3, LZTFL1, LZTR1, MAEA, MAFB, MAGED1, MANF, MAP2K2, MAP2K3, MAP3K14, MAP3K2, MAP3K8, MAP4K5, MAP7D1, MAPK12, MAPKAPK3, MAPRE3, MARCO, MARS1, MAST2, MAZ, MBNL2, MCEE, MCM6, MCRS1, MED13, MED16, MED27, MED7, MEDAG, MELTF, METTL2A, METTL4, MFN1, MFSD2A, MGAT4B, MIA3, MICOS13, MICU2, MID1IP1, MIEF2, MIEN1, MINAR1, MINDY1, MIPEP, MIS18BP1, MMAB, MOB4, MON1A, MON2, MORC3, MOSPD2, MPHOSPH8, MPHOSPH9, MPP1, MPV17L2, MREG, MRPL12, MRPL24, MRPL34, MRPL38, MRPL4, MRPL41, MRPS18A, MRPS34, MS4A14, MS4A6A, MSMO1, MSN, MSRA, MSRB1, MST1, MT1E, MT1F, MT1G, MT1X, MTCH2, MTERF1, MTHFD1L, MTHFR, MTMR11, MTOR, MTUS1, MVB12A, MVD, MVK, MX2, MXD4, MYBL2, MYC, MYG1, MYO10, N4BP1, NAA10, NAPRT, NAXE, NCKAP5L, NCOA7, NCR1, NDE1, NDUFA3, NDUFA9, NDUFAF2, NDUFB9, NDUFS6, NDUFS7, NDUFS8, NDUFV1, NECAP2, NEDD4L, NEU3, NFKB2, NFXL1, NKAIN1, NKAP, NKD1, NLRC4, NME1, NME7, NMI, NMNAT2, NOCT, NOTCH2NLA, NOXA1, NPC1, NPDC1, NPIPB6, NPLOC4, NPM3, NR4A3, NRG4, NRROS, NRXN3, NSDHL, NSFL1C, NSRP1, NSUN5, NT5DC2, NT5E, NUCB2, NUDCD1, NUDCD3, NUDT16L1, NUP210, NUP93, NUS1, NUTF2, OARD1, OAS1, OAS2, OAS3, OASL, OBSCN, ODF2L, ODR4, OFD1, OGDH, OLFML2B, OLIG1, OLR1, ORAI1, ORMDL1, OSGEP, OSM, OSTC, OTOA, OTUD7B, OXCT1, P2RX4, P2RY2, P2RY8, P4HA1, PA2G4, PACC1, PAFAH1B3, PAM, PARP10, PARP14, PARP4, PARP9, PATL2, PAX5, PCBP1, PCCA, PCCB, PCF11, PCYT2, PDCD4, PDE4B, PDS5B, PEAR1, PEBP4, PEMT, PEPD, PGA4, PGA5, PGAM5, PGD, PGM3, PGRMC2, PHACTR2, PHACTR3, PHC3, PHETA1, PHF11, PHF19, PHLDA1, PI4K2A, PI4KA, PIBF1, PICK1, PIGA, PIGQ, PIK3C2B, PIK3CD, PIK3IP1, PIK3R2, PIKFYVE, PIN1, PINX1, PIR, PITPNA, PITPNM1, PITPNM2, PITPNM3, PLEK, PLEKHA4, PLEKHO2, PLIN2, PLIN4, PLK1, PLK3, PLSCR1, PLXNB2, PMP22, PNKD, PNPLA8, PNPT1, PNRC2, POLD2, POLDIP2, POLI, POLK, POLR2L, POMZP3, PPAT, PPIG, PPIL3, PPM1H, PPM1K, PPM1L, PPOX, PPP4R2, PPP5C, PPWD1, PQBP1, PRADC1, PRC1, PRDX1, PRELID1, PRG2, PRG3, PRKACA, PRKAR1B, PRMT1, PRMT5, PROK2, PRR5, PRSS36, PRXL2A, PRXL2B, PSEN2, PSKH1, PSMA7, PSMB3, PSMB6, PSMB7, PSMB9, PSMC3, PSMC4, PSMD1, PSMD13, PSMD2, PSMD3, PSME3, PSMG3, PSPH, PSTPIP1, PTCD2, PTDSS2, PTER, PTGES, PTGES2, PTP4A3, PTPN12, PTRH1, PTRHD1, PUF60, PUS7L, PXN, PYGL, PYROXD1, PYROXD2, R3HCC1L, RAB11FIP2, RAB32, RAB37, RAB3IL1, RAB5C, RAB7B, RAB8B, RABL6, RAD50, RANBP10, RANGAP1, RAPGEF4, RASGEF1C, RBAK, RBBP6, RBM12B, RBM14, RBM38, RBM43, RBM7, RDH8, RELB, RENBP, RGS1, RHBDD2, RHOBTB2, RHOC, RHOG, RICTOR, RIF1, RIGI, RIMBP3B, RLF, RMND5B, RNASE1, RNF168, RNF19B, RNF25, RNFT1, RNMT, RNPEP, ROPN1L, RORB, ROS1, RPS10-NUDT3, RPS6KA4, RPS6KB2, RRM2B, RRP12, RSAD2, RTN4R, RUMY2, RUNX1, RUVBL1, RUVBL2, RYBP, SAMD9, SAMD9L, SAMHD1, SASH3, SAT1, SCAMP4, SCAND1, SCD, SCFD1, SCG3, SCLY, SDC3, SDCBP2, SDS, SDSL, SEC14L1, SEC61G, SEC62, SEC63, SECISBP2L, SEL1L, SELENOO, SEMA4C, SEMA7A, SENP3, SEPHS1, SEPTIN10, SERINC1, SERPINE2, SETX, SFR1, SGIP1, SGMS2, SGO2, SGSM1, SH3PXD2B, SHANK3, SHC3, SHFL, SHOX2, SIGLEC1, SIGLEC10, SIGLEC15, SIGMAR1, SIKE1, SIPA1L1, SIRPA, SIRT2, SKIL, SLAMF1, SLC10A7, SLC20A1, SLC25A11, SLC25A3, SLC25A33, SLC25A39, SLC25A44, SLC25A46, SLC25A5, SLC26A11, SLC27A4, SLC31A2, SLC33A2, SLC35F6, SLC36A4, SLC38A12, SLC38A2, SLC38A7, SLC39A10, SLC39A3, SLC43A2, SLC67A1, SLC7A8, SLCO2B1, SLF1, SLFN12, SLFN5, SLIT3, SLX1A, SLX9, SMARCAD1, SMC2, SMG1, SMIM20, SMPD1, SNAPC1, SNRNP25, SNTB2, SNX11, SNX17, SOWAHC, SP100, SP110, SP140L, SP3, SPAST, SPCS3, SPMIP4, SPNS1, SPRY1, SPSB1, SQLE, SRBD1, SREBF2, SREK1IP1, SS18, SSB, SSBP4, SSNA1, ST6GAL1, STAB1, STAG1, STAT1, STAT2, STAT5A, STIMATE, STOML1, STON1, STRN4, STUB1, STX17, STYX, SUCO, SUFU, SWT1, SYT11, TAB3, TACO1, TAF1A, TAF1D, TAGLN2, TALDO1, TANGO2, TAP1, TARBP2, TARP, TARS3, TATDN1, TBC1D10A, TBC1D14, TBC1D23, TBC1D9, TBL3, TCAF1, TCAF2, TCEA2, TCN2, TDRD7, TECPR1, TENT5A, TENT5C, TESC, TEX264, TFEC, THAP1, THOP1, THUMPD2, TIE1, TIMM13, TIMM17B, TIMM50, TIMM8B, TIPARP, TJP3, TKT, TKTL1, TLR4, TMED5, TMED7, TMED7-TICAM2, TMEM106C, TMEM123, TMEM138, TMEM140, TMEM141, TMEM147, TMEM14C, TMEM182, TMEM183A, TMEM198, TMEM243, TMEM250, TMEM260, TMEM263, TMEM45A, TMEM91, TMEM97, TMF1, TMPO, TMT1A, TMTC2, TMX1, TNF, TNFAIP6, TNFAIP8, TNFRSF11A, TNFRSF21, TNFSF10, TNFSF13, TNFSF13B, TNFSF14, TP53I11, TPGS1, TPRG1L, TPRN, TRAF3IP3, TRAF7, TRAM1, TRANK1, TRAP1, TRAPPC6A, TRAPPC9, TRIM14, TRIM22, TRIM25, TRIM28, TRIM31, TRIM34, TRIM38, TRIM45, TRIM5, TRIM54, TRIM56, TRIM69, TRMT10A, TRPM2, TRPM7, TRPV1, TRPV2, TSEN54, TSPAN10, TSPAN18, TSPAN33, TSPYL2, TST, TTC3, TTC5, TUBA1A, TUBA1B, TUBA1C, TUBB, TUBB2A, TUBB4B, TUBD1, TUBG1, TUFM, TUFT1, TUG1, TVP23B, TXNIP, TXNRD2, TYRO3, UBA7, UBB, UBE2L6, UBE2M, UBL7, UBTD1, UBXN1, UBXN8, UCK2, UCP2, UFD1, UFL1, UFM1, UGDH, UGGT2, UGP2, ULK3, UPF3B, UQCC2, UQCC5, UQCRC1, USF2, USO1, USP1, USP18, USP38, USP39, USP5, USP54, USPL1, UTP23, VAC14, VARS1, VASP, VAT1, VCAN, VCP, VPS13B, VPS18, VPS37C, VPS4A, VPS51, VSIG10, VSIG4, VWA5A, WASHC3, WASHC4, WDHD1, WDR1, WDR18, WDR25, WDR91, WIPF3, WWOX, WWTR1, XAF1, XRCC4, XRN1, XXYLT1, YAE1, ZBED11, ZBED5, ZBTB1, ZBTB11, ZBTB21, ZBTB41, ZC3HAV1, ZCCHC14, ZCCHC2, ZCWPW2, ZDBF2, ZDHHC18, ZFAND2A, ZFP69B, ZHX3, ZNF107, ZNF117, ZNF12, ZNF124, ZNF136, ZNF138, ZNF143, ZNF180, ZNF217, ZNF219, ZNF226, ZNF254, ZNF275, ZNF280D, ZNF292, ZNF302, ZNF366, ZNF37A, ZNF395, ZNF407, ZNF430, ZNF431, ZNF432, ZNF507, ZNF510, ZNF570, ZNF577, ZNF585B, ZNF587, ZNF611, ZNF614, ZNF616, ZNF638, ZNF654, ZNF675, ZNF701, ZNF708, ZNF71, ZNF761, ZNF770, ZNF800, ZNF816, ZNF84, ZNF845, ZRANB2, ZYX, ZZZ3
